Source: Rummagene, which extracts columns of genes from supplementary tables. Genes are given as human symbols even where the study used another organism, and not in the table's order.

Genes (176): CAV1 HK1 NUP37 RYR1 AAAS CHCHD10 PDK1 ENO4 EP300 GPD1 OPA1 ACLY PDHB PFKFB4 TP53 SLC2A2 FARP1 ALDOA PDHA1 SLC16A4 BIN1 AKT1 PPP2CB GAPDH GAPDHS MSTN HSPD1 YAP1 SIRT6 DYSF PFKP PPP2R1A SIRT3 DBNL GCK PPP2CA TIGAR NUP107 STEAP3 PGK2 HNRNPA1 NFE2L2 PUS1 DNM2 SLC2A1 PFKL HK2 ENO2 POLG2 PC PGK1 PRKAA1 MATR3 ERBB2 RRM2B TRIM32 FBP1 RANBP2 TWNK SPEG SDHB TPP2 SLC2A4 CTNNB1 POLG ENO3 RRAD H6PD MPC2 LDHA MDH2 NUP133 GPI PABPN1 NUP160 PDK4 STIM1 ZBTB7A GOT1 CD59 ALDOB ACTA1 TPI1 PGAM2 VDAC1 HK3 NUP85 HSPA5 PFKFB2 MPC1 LIN28A SLC2A3 INS PFKFB1 DNA2 LDHC VCP MYC BSG PLEC PIM2 SLC25A42 PRKACA FBP2 ACACA TGFB1 TUG1 EGLN3 FOXK2 PFKFB3 TK2 FH FHL1 EGFR DLAT SEC13 PFKM PDK3 PPARGC1A SCO2 FDX2 ENO1 HIF1A NUP43 OGT PKLR PTBP1 NUP210 SLC25A1 ORAI1 BPGM HNRNPA2B1 PGAM1 G6PC1 PPBP PRKAA2 BAG3 PPP2R5D HSP90B1 FOXM1 G6PD LDHB YARS2 GPR87 PRKAB1 NUP93 NUP188 ALDOC PGAM4 ISCU HKDC1 LARS2 UCP2 PRXL2C PCK1 ADPGK PPARG CS MDH1 PCK2 SUCLA2 VHL FOXK1 PHGDH PKM MTOR TKT MICU1 TRAP1 STAT3 LAMP2 MSTO1 LDHAL6B SLC16A1 SLC25A4 CBFA2T3
Column: 12967_2025_7463_MOESM2_ESM.xlsx-GeneCards_glycolysis_gene_Resul-Gene_Symbol

Genes (2385): CIPC DNPEP DRP2 SASH1 ZNF568 WDR35 ODAD2 PSMG3 PYGM ABCB4 MAN1C1 PTBP1 RNF181 BCL2L2 SYNGR2 SEC61B ACTL6A CREBBP CTNNA3 WSCD1 ELL2 SYT2 FGF7 ZMIZ1 DAZAP1 SECISBP2L TNRC6A MRPL49 NPAS3 HEG1 EXOG ZNHIT1 SLC35B1 HSPB8 THAP4 BTAF1 KPNA5 RAI2 KCNT2 PDCD2L RGS22 EFNA4 ZNF81 VDAC1 PSMB5 ZNF704 LRCH3 AR RNPEP CD99L2 PHC3 PSMA3 TRAF4 ZDHHC15 IL11RA BCL2L12 RORA WDR26 NCALD SLC35A2 ZCCHC12 CBL PSD ABL1 ZNF638 CALCOCO1 BAG6 TXN2 ZNF408 ARRDC1 SLC61A1 ZNF385B SF3B5 SPON1 MLST8 GON4L KLHL14 POLI CRYBG3 OAS1 FZD4 EBF1 ZNF197 PEX16 ITGA7 ALDOA MRPL9 CLASP1 NOP16 LAMB3 CAP2 OCIAD2 SETD2 TSHZ3 CYRIA RAD54L SYNJ2BP ATG101 PBK PGP CNTN1 ZEB2 GNAL SS18L2 DSTYK CGGBP1 CTC1 MBD5 METTL26 ZNF540 CDO1 RNF150 KRT18 OLA1 TTC3 SCAI RANBP3L CYLD RBSN ABHD17C MYOZ2 PRICKLE1 NIF3L1 CC2D2B POLR1C NRXN3 DDX41 HIVEP2 NEGR1 MYDGF TST DXO ABHD16A MRPL21 FDPS KLHDC1 SLC35F1 UFD1 KIAA0232 TSSK4 SCARA3 EBF2 C12orf75 TOMM5 SH3GLB1 CDT1 SGSM2 WASF1 BACH2 SCN3A VPS13C SGTB MRNIP CSGALNACT2 FAXC PFDN2 ZFYVE16 FHOD3 DOCK11 SLC12A6 KLF9 RPP21 ZNF483 ABI2 STXBP5L SLF2 SNAP91 NCBP3 TOR1AIP1 KLHL20 C1orf53 RTL6 MRTFB SKA3 CMYA5 NDUFS8 IL1R1 EPHA3 MTR CPE KIF3C RTL5 CXCL3 GPR35 NPHP3 BLOC1S1 UQCR10 CCNB1 UPP1 FASTKD4 MN1 SGCD ZWINT PLPP3 MYL12B TUBG1 ELOVL5 KL MBNL1 AKT3 TMTC1 CHRDL1 SHC4 GLRX2 FYCO1 TMEM45B FBXO30 SACS MRPS10 ZNF501 GPM6B DNPH1 MOAP1 NOSIP ABCA8 ZNF570 RERG ERCC6L2 MID2 ARHGEF26 PIP4P2 PPP1R35 RPS19BP1 ZNF250 CSRNP2 TEX264 BSN NPAS4 SPCS1 ZFP2 CRB3 NIFK AAK1 AFF1 CASQ1 CYBRD1 ZNF407 TRIM23 LLGL2 MRGBP DNAL1 MCC LRP1 MANF PSRC1 ZNF225 CHD2 POPDC2 PDPR QKI DENND2B JAZF1 CBX7 ACAT2 S100A6 ZFPL1 EIF6 PSMB3 HMGA1 ZNF383 ZNF491 PARVA H2AX E2F4 PAFAH1B3 SSU72 ZNF470 HIF1AN CREBRF SCN4B PDZRN3 ASF1B BTRC KIAA1328 MRPL4 VPS25 TCEAL5 ZNF671 ADH1B PRKAA2 ADARB1 MMRN2 PCDHGA3 MLF2 NPM3 CLIP4 SAC3D1 RGPD5 MAP7D3 TROAP CHST15 SNRPB COLEC12 PDE4D AFF3 NECAB1 PPIL1 IGFBP5 LPP HSPE1 DCHS1 ABHD11 CDC45 PRDM5 FGF13 COL4A4 ABCA9 CDK1 SLC25A53 SLC52A2 BMPR1A METTL5 EXOSC4 DDX17 RECK TMEM100 MDFI PLPP2 ZNF507 DDX56 TP53INP1 SLC8A1 CYC1 SLC25A22 DCXR IGSF10 GALE TNS1 CEP97 ZNF880 TRAPPC5 ZNF248 ZNF559 TSPO KCTD10 TMEM63B MXD3 MEX3B ASB1 RPL8 ZDHHC12 FBXO10 LPAR4 ENPP2 MAB21L1 PALD1 ZBTB20 CPXM2 ZZEF1 FMNL3 NPTXR KLHL42 ITGA1 CBX5 C14orf132 CACNB2 ASL AKAP10 DLG4 TECR PCDH19 ZNF484 LYPLA2 AP2S1 UBQLN2 SPARCL1 NLGN3 TUT4 AP1S2 NECTIN2 AASS MRPL12 AGTR1 ZNF582 OAZ1 GFUS P4HB TUBB4B RGS9 PHLDA2 BLOC1S6 ZNF354C SNU13 ZHX3 DICER1 HAX1 TOMM22 ZNF135 MZT2A COX16 TNK1 RXRG S1PR3 SLC9A9 GPANK1 RUVBL2 SEZ6L ITPKB MRPL52 ATP2B4 C4A PCDHGA11 ARF6 MEF2A DYNC1LI2 H2BC17 COPE MYH10 RBM24 VXN MAP3K12 BRMS1 RAB20 ZNF512 BAIAP2L2 ARHGEF16 PSMC3 NELFE SLC6A16 RIN1 FILIP1 CELF6 NIPAL3 CMTM8 DYNLL1 POLR1H METTL24 PHF2 GUK1 SOBP DYNC1H1 TSPAN18 RBL2 MPP2 CCDC12 TUSC2 ZDBF2 TMBIM1 TMEM59L RRP1 SPINT2 IGF1 CPEB3 PRPF19 RIPOR2 NSG2 GAB3 VSTM4 LIMS2 DTNA VASP ATP5F1D TEAD1 FAM120C TK1 STX1B NUDT1 WDR18 DCLK2 SLIT2 NFKBIE MYCBP2 PSMD14 ZNF461 UNC93B1 PDIA6 COMMD4 MRPL32 RASD2 SLC45A1 MRPL23 APBB3 MRPS34 NME1 ROMO1 ZBTB47 PCSK2 RFTN2 RAB9B TNKS2 ARHGEF25 R3HDM2 CEP63 RPN1 ZFX NME2 CLMP CNOT11 SLC25A10 DCAF12L2 MAP2 GLRB NCAM1 TACC1 DUS1L PSMD13 ZSWIM6 ANGPTL1 RBM5 PHLDB1 KCNAB1 CCDC69 POLR2H NEURL1B PSMB2 INVS ERG PIK3CA KIF1B SPECC1L SH3BGRL3 TRPS1 RCE1 DOCK4 PDZRN4 MPHOSPH6 RALY NRIP1 DNTTIP1 GUCY1B1 TRAPPC2L NTN3 PSMA4 ATP5MF PLXNA4 HEBP2 AIMP2 TMEM141 VIPR2 ARF1 COX6B1 RPS6KB2 MRPL44 PHLDB2 PLAUR SEMA6C C19orf53 CRTAC1 LRRC7 LIX1L HCFC2 ECHS1 IFRD2 FAT4 PIKFYVE KLHL27 CSTF2 TCP11L1 COA6 TRABD GDF7 BUD31 SPEG CYP7B1 KHDRBS2 RCOR3 GASK1B CBLC MAP6 APBB2 INPP5F KLHL3 SOS1 CNR1 ZNF625 EPC2 ZFYVE9 FLG KCNMA1 DTYMK POLK BCAP31 CNKSR2 GRPEL1 PDE7B CNTLN FILIP1L PTAR1 TXN FAM107A NOP10 SENP7 ZNF106 ERG28 RC3H2 LSAMP USP47 DIXDC1 RICTOR OCRL CREB1 KLHL5 PTRHD1 TTC28 TSEN54 SCO2 MRPL51 MON2 GNG2 MRPS18B ZNF385D LSM11 TPMT TMCC2 NDUFS3 DNAJB4 SH3BP5 COASY BOLA2 RGPD4 ZNF436 HDAC4 CFL1 CSPG4 RASGRP2 ZNF641 MED19 CCDC136 LEPR PSMG4 MRPL3 RRM2 ROCK1 MAD2L1BP PRKACB CTDSP2 PPP1R3E GPR173 CCL20 KCTD5 E2F1 PPP1CA TEDC1 PDE8B RYR3 SDHB LRIG2 GLRX5 GAPDH KCNIP3 ABT1 DHCR7 ARL6IP6 EIF4E2 NDUFC1 BCL2 PKM MVB12A ADGRB3 GLIPR1 PDF SELENOH PPP1R14B TBCEL EXOSC5 ANXA4 SLC3A2 ABL2 ZNF835 NDC80 PAM DCAF8 NUDT8 MPDZ EBPL IQSEC3 ECE2 ZBTB16 YIF1A GHR NKAPL SKIDA1 MARF1 HACD4 WDR19 HNRNPC KLHL15 COX7A2 C6orf136 ZFAND2B ST7L ZNF516 ASAP1 FLNA PEG3 DNAJB11 ACAD11 SYNJ1 ZNF521 POLR2J CREB3L2 CDC20 MRPS23 RADIL LURAP1 TMX4 GARRE1 ZNF208 NEK1 BCL2L1 PDE5A TTLL11 MPDU1 FBL GUCY1A1 PDE2A HDAC1 ZNF778 JPT1 C21orf91 RPS6KA4 RUNX1T1 CYBA AGO3 PRDM2 THSD7A TRIM26 SLC1A2 LHCGR PPFIBP1 NDUFB3 C3orf70 LRRC8C ITGB1BP2 PRSS3 MYOM1 DOCK3 ATP2B3 AMOTL1 NIT2 GRIK5 CUBN HIPK1 IL17RD ITPR2 RAB1B NBPF10 PIMREG GNAI1 NUDT5 SMG6 PLEKHM3 ENTPD1 ACACB NAPRT MAP3K3 TXLNB STARD13 ALYREF TLL1 MAGOH ZFP90 MRPL28 FGFR1 FAM168B STIP1 PSMD8 ATP10D SIK2 SNRPA TDRP PKMYT1 HTR2A TACO1 HDGF WASF3 BOD1L1 ITGB3 NISCH SYNE1 DIPK1A IGIP ELF2 DBI PUM2 ATP8B2 TSPYL4 YIPF3 CADM2 EPHA6 AGO4 ZNF296 SLC37A4 POLR2F MTMR14 SKIC3 ENOX1 MAGI2 RMI2 PRR15 EXOC6B ARHGAP31 TRIM55 ASXL3 PCF11 NLGN1 MROH7 KIDINS220 RAD51 CISD2 AKAP11 ATOH8 SDK1 PLIN4 UBALD2 CEP120 TOX CDH23 RNF126 CHIC1 KLF17 MRPS5 ZNF333 GPR39 ADCY2 SYDE2 HRNR ANK2 MNX1 TMEM35A ST14 POLR2L AMPH GABBR1 PCDHB4 HTR7 ENOPH1 PLCB1 EPS15 ZDHHC17 NIPSNAP3B NR2C2 MRPL17 ELMO3 PCBP3 CD302 RPA3 KIRREL1 CNPY2 COX5A ARHGEF17 PSMB8 EBP ARSB C5orf24 TOMM6 BMPER TPM3 LDHA RNF38 MYSM1 TP53BP1 HLF RAB23 BOLA3 CNTN4 CCNA2 SKI SDF2L1 CASD1 KCTD12 PHEX GNG7 TEN1 FHL1 FCHSD2 USP34 ALMS1 SPART ADGRB1 GEMIN6 SRSF12 CDK5RAP2 SH3BGRL NRXN1 JAM2 TRAK2 NNAT TMEM268 ZNF366 TRAPPC4 OSBPL6 PTTG1 LDLRAD4 TSPYL2 C6orf47 MTHFS INPP4A SIRT6 C22orf23 WDFY3 WDR46 CDKN3 DTX3 CLDN7 TMEM102 FBXW2 HACE1 TUBA1A LRFN4 FERMT2 TMSB10 CALD1 PTPN13 CIRBP PPP3CB MAP9 PCDHGA5 MEA1 PSMB4 NACAD INPP5B BNC2 GALNT16 CDK17 NLGN2 CDC42EP1 UCK2 KRT19 POP5 LTBP1 EML5 ASTN1 RHBDL3 CUTA PJA2 KSR1 DDX39A COL21A1 CAND2 GTF2H4 SLITRK5 AOX1 NCS1 LRRC59 SYT4 VAMP1 TTL GIT2 LTAP1 PRKD1 PTPRT RUFY3 NAIP REEP1 HPCAL4 SLFN5 ZNF846 TNNI3K DCAF5 SCAPER PTGFRN KIAA0753 SOS2 NOPCHAP1 ADAP1 ZNF615 ZBTB4 RYR2 TECTA PRKG1 DOCK10 NTMT1 C7 KANSL3 PDE1C S100A16 NXPH3 MTX3 KIF5C TAB2 CHL1 LAGE3 ATP5IF1 NAA10 ZKSCAN7 ADAMTS10 AUP1 MTFR2 ZBTB38 DYNC2H1 RRP36 APPBP2 EVC RAPGEF1 RIC1 ZNF346 ECI1 RCC1 PNMA8A WDR74 JAKMIP3 TIMCC PRIMA1 ZNF727 ZNF573 KDELR1 ZNF844 PCDHGA6 FGD1 MECP2 MCAT FOXJ2 ZNF454 EDNRA SNRPF BCLAF3 KLHL4 AP3B2 ORMDL2 EIF4E3 TNRC6C KLHL38 ZEB1 KCNQ5 PABPC4L ENO1 PSMB7 TNXB GPR142 KCNK3 AOC3 PLCXD3 SPATA2L ATRX ADCYAP1 ADRM1 WDPCP ESRP2 VEZF1 MRM2 MEIS1 AP1M2 HSPA5 POU6F1 DPY19L3 LAMTOR1 CCDC86 DDR1 RNF180 MED8 PDZD4 PCDHGB7 KCNA6 TSHZ1 BCHE TSHZ2 CEP68 KLF12 CTU2 CCDC50 ZNF462 MTCL2 POLD2 ZMYND19 PPM1G TCF4 WDR17 STON1 FAU TRPT1 NT5C3A BYSL TMEM134 TRO NEK2 LNPEP FRMD6 RASSF7 STX17 PCDH9 VWF ULK1 NFASC CENPV JMY ZFP28 CDC6 TRIM66 TEDC2 SIRT7 LAMC1 ARMH3 RFC4 KCNA2 GMPPA DAD1 SV2B ARMCX2 DGKI GIMAP8 PBX3 APH1A LSM4 PTCH1 ZBTB25 TTYH2 GFRA1 IMP3 PRICKLE2 LRRK2 RAC1 CASP12 LSM2 STAP2 DUSP19 CDK5 SLIT3 PCSK1 LIX1 NHSL2 DAXX APEX2 TMEM160 CTIF PSMB9 SIK3 PKP3 SHE DLGAP5 BIRC6 ZNF132 IKZF4 UQCRC1 BPTF SETX NOVA1 ZNF445 POLE2 SLC8A3 MAPK13 PLA2G4C RPS6KA1 EDA2R MEGF9 KCNA1 KIF2C RALB PRKD3 EFHD2 CYP2U1 PTS NPR2 LAMA4 ATM DDOST ZER1 EIF4A1 FAM13C KDM3B PGR EXTL1 NEK9 ATXN3 SLC26A2 CLIP1 TRIO CCSER2 BNIP2 YPEL1 MRPS22 PERM1 SLC75A1 ENAH REEP2 LSR PUSL1 SAP18 MYO9A UBR1 MYO5A SLC25A39 ASB16 CIB1 GMNN NAP1L2 BRWD1 BMERB1 PPM1A KRABD2 DPY19L2 RAN NRIP2 CELF2 CORO1B TIMM50 MAPK10 TMEM11 ZCWPW2 SLX1B ZPR1 DLG2 RNF216 YARS1 SMARCA2 CHRNA3 ZSCAN23 MVD MYOT ATP8B4 CKS2 ADCY4 NGB ZNF766 MZT2B TNR PIANP TRIM10 NDUFAF3 MALSU1 LIPI CLASP2 CFL2 SLC30A4 ELOVL4 TIMM8B NID1 TOMM40 SLC25A19 ATXN1 DIABLO ARHGEF10 ARHGDIA ANGPT1 CPLANE1 SLC25A1 MAPKBP1 RBM42 CAMK2A GPR17 DDR2 AP1S1 CDON SRSF9 COX5B MISP LONRF2 MAP1A ALG14 HGF CRTC3 PHF5A DPP3 CEP290 ADCY5 ENDOG EIF5A TNRC6B MAGEE1 KLHL29 ARHGAP20 S100A14 OGN PHF21A FOXP2 ZNF829 CKLF JAKMIP2 ZNF709 EZH1 SAPCD2 R3HDM4 CLPP SHPRH DGUOK RPUSD1 EEA1 GPRASP2 H2AZ1 IGFN1 DPP8 TACR1 TMEM258 ZBTB26 ZNF548 USP20 TFG MRPL58 DOK6 PI4KA ZBTB40 SSH2 TET1 ZNF609 LAMA2 PPP1R12B TSPAN11 A2M SH3PXD2A MED13L PLEKHJ1 MRPL57 ARB2A FBXL22 ZNF662 RC3H1 UTRN RNASEH2A PPP1R11 EIF2B2 GET4 MELK PTMA KRTCAP3 NOL7 KIT CARD8 GNB2 PRMT1 TRIM15 PTPDC1 DLG5 NR3C1 FA2H ATP1A2 PRELID1 LSM7 TALDO1 NATD1 UQCC3 TPO RBM43 MYH3 EIF4EBP1 RRP9 PCGF1 NUDT11 MTUS2 NXT1 FBXL7 SDCBP2 RNF7 KIRREL3 NHP2 SEC13 CKS1B CYP46A1 AURKAIP1 PIP5K1C CPEB4 SNED1 MRPL55 CEP85L FBXL5 LHX6 AUNIP SMAD9 PKD2 PRRG2 HROB MTURN PLP1 CDC25C NAP1L3 RUFY2 POMP PTPRM PLPPR4 MND1 TSLIG1 PTGFR DCLK1 PRKN STX2 TMEM41A TXNDC17 ASH1L ZNF585B WDR7 ACY1 TNS2 FTO PITPNM2 COL4A3 FLRT1 ANKRD50 SNX1 CRISPLD2 LRRC1 LRCH2 JAGN1 AFAP1 RPP25 C10orf105 KDF1 GATAD2B MAP1B TOGARAM1 FGF2 INSYN1 TSC2 NAV2 TTC7B NDST1 DENND4A RAPGEF6 MAST4 MRPS15 PSMB10 SCN2B SH3PXD2B C19orf33 VARS1 SOX5 ZNF626 MOGS ARPC4 TBCK PLK1 RECQL ABCD2 ZNF442 ITGA9 CYB561 MMP15 NBPF14 JAM3 TMEM179B ADAMTS3 HDGFL3 GET3 NUDT10 ZNF460 PEAK1 NTRK3 PLCL1 TTBK2 AAMP ANXA2 FLAD1 RASSF8 SUFU TRIAP1 TBL2 TBC1D2B SNRK ARL10 ATP6V0B GID4 FAM184A FGF10 GPATCH2L PBRM1 UBR5 PLCD4 KAT2B FKBPL MRPS12 WNK3 CLCN6 MCF2 PHF21B ERAL1 CIAO2A EML1 ATOSA ZNF70 BDP1 ABCC9 TGFBR1 LSM12 LMAN2 DTX2 PEAR1 CXCL12 HECTD2 CADM3 H4C3 TUBGCP6 ZNF382 YDJC NFKBIL1 TIMM13 BLTP1 ZNF423 STARD10 ZNF518B ATP6V1G2 ICE1 DLC1 DPM2 DMPK NUF2 PHB1 MRPL14 TAF10 HDHD3 SLC37A1 CAPN1 ZKSCAN8 OTUB1 PAFAH1B1 TOP2B SYNM ZNF546 TCF19 TBC1D9 RNF217 PSENEN SETBP1 CHD3 UBE2T SGPP2 PHETA1 POC1A FEN1 TRIM52 PABPC5 DPYSL3 CENPA DOCK1 RASSF2 CAB39L NBAS ANKS1B MSRB3 PSMA6 ZBTB37 LRRTM2 HNRNPAB POPDC1 LRFN5 AURKB KCNIP1 ZFP14 PIRT SERINC1 COLQ ESR1 SH2D3A FRMD4A KCND1 DZIP3 SAP30L MYO9B CNTN2 RTKN BIRC5 PCDHA3 TMEM47 KPNA2 NFIA PRUNE2 CMSS1 MATR3 ERC1 IQGAP3 PAPLN PPP4C DAAM1 RBM20 JTB LDB3 PZP PAM16 ZSCAN18 SON COX8A OGA PRDX5 RHOQ SVEP1 GPR162 NAP1L5 FAM13B DZIP1 EBF3 NCOA1 ZRANB1 RFX7 WWC3 AKAP12 TXNDC12 SORCS2 ATL1 CASQ2 NANS TMUB1 NLGN4X MACF1 TRPC1 GEMIN7 ATF7 NR2C2AP ELF3 MTX2 AGPAT2 MAPK4 GIPC1 ZNRD2 PPARG GPLD1 HSBP1L1 CIAO2B SSPN DCX PTRH2 PCLAF TLN1 KCNE4 FNIP1 TMEM170B TAP1 SGO1 TRIM44 DMXL1 MICU3 KCTD7 ADPRS MREG ZFYVE1 FBXL6 PRKAB2 AGPAT4 PRKAR2B PHC1 SATB1 TSTD2 SYNRG CLEC4F ZFHX4 VPS13B PRXL2B NCAPG PGM5 PREX2 LMO3 TSPOAP1 B3GNT3 PTPRS KIAA0586 ZNF593 BUD23 NUTM2D GAS7 RAD23A ADAMTS1 KLHL24 AP4E1 PSME1 SCN11A RIC3 PDK4 LMO1 GADD45GIP1 ABCA6 CEP55 LRP1B IRGQ GAPVD1 UBE2I PKNOX2 EPHA7 SMAD5 INAVA B4GALT3 SLMAP COL25A1 NOTCH2 SLC23A2 RANBP1 MTCH1 CBX6 MARCKSL1 NBPF9 NDUFA7 MRAS MAMLD1 CSRNP3 COX6A1 INMT S1PR1 DPH2 DSEL BTBD7 POLDIP2 UQCC4 CLSTN3 RABGAP1 SFN PRDX1 ZNF569 SORBS2 SPAG9 BID ANKFY1 CRMP1 CALR SAXO6 MRPL48 ASB2 DPAGT1 MRPS2 ANKRD13A TMEM53 CDC42EP3 REV3L CNTNAP1 MARK1 PAXX MRPS24 ARMC7 ADCYAP1R1 KLF16 NRP2 ARMCX1 DNAJB5 GINS2 CPEB1 ILF2 ANKRD53 MMP16 GLI3 TAF1 RHOJ C1QTNF7 KATNAL1 STOML2 CPED1 REEP4 KANK1 KIFC1 NUMBL GPM6A RTL9 DNHD1 SSR4 IER3 BSG XKR4 CRAMP1 DAAM2 PRR15L ST8SIA1 HSPA12A FAT3 CRISPLD1 GJC1 ABI3BP EIF3B DDX49 ATP6V0C SLC35B2 MYEF2 RRP7A SFT2D1 ZNF589 ITPR1 MRPL37 PSMB6 SNAP25 PSMA7 TSC1 PDE1A RABEP1 ZNF549 YJU2 STAT5B PDE3A KCNB1 MRTO4 GNAO1 TRIP11 TACC3 KCTD8 CRYBG2 PCYT2 NRXN2 CAPG MRPL41 CGNL1 FAXDC2 PPP1R3C SERF2 CARF RAB25 NIBAN1 TCEANC2 EDF1 ANO6 CLIC4 ITPA NPTX1 PCMTD1 PSMD9 ZNF862 PYCR1 BBX ARPC3 HERC1 RNF146 PIH1D1 LRRC4C PLEK2 ZNF449 GPR135 KIAA0825 ZNF10 DCUN1D5 MYLK FXYD6 DNAJC13 ZCCHC18 CSTB ZNF511 RGPD6 CENPW SSC5D CLTB VPS13D LRP2BP RHOC S100PBP TMEM131L EIF3I PBX1 H2BC15 ZNF665 ZNF280D GPCPD1 PTBP2 CLIP3 RGMB SPC25 CEP112 SERTM1 ARRDC3 TBC1D1 KMT2C CACNA2D1 SAMTOR ADHFE1 ROR2 PPM1F CCDC146 AHSA1 NFAT5 SNRPA1 ZKSCAN2 CDCA4 LATS1 ISCA2 MAP4 BRI3BP TMEM245 FEM1B MAN1A1 ZNF708 EIPR1 VPS37B C6orf132 HOOK3 H2AC17 ZFPM2 EIF4A3 RAPGEF2 OSTM1 FER PLEKHN1 STX10 ZC3H6 TMEM54 EPHA2 HSPA2 PKD1 EDRF1 APEH GLCCI1 DENND2A ZNF154 WNK1 RNF112 TIMM17B RUSC2 PRR13 ALKBH2 CDC25A CACNA2D3 PHF12 NBEA C11orf52 NOS1 YPEL2 PHACTR1 ATF7IP LAMTOR2 CSNK2B ARF5 EPS8L1 AP1S3 HIPK3 AK2 RALA CDK14 LSM6 GLP2R SLAIN2 CFAP20 ROBO1 RER1 TPI1 SORCS1 PYGO1 HECTD4 SPG11 LPAR2 PCDHA4 AURKA LPCAT4 WDR47 MAP3K20 BEND5 ISOC2 AFF4 SSBP1 COL19A1 UQCC2 TBC1D19 PRKCB UBE2S MYBL2 STXBP4 RAB5IF TMEM150C TRAPPC11 EPM2A PCDHGC5 LMOD1 PSMA2 UBR3 NSDHL ARID1B SNTG2 PSMB1 PYM1 TTC23 ANGPTL7 SFRP1 MPLKIP TUFM PTPN21 APBB1 DBT BLVRB KMT2A MRPS18A LRP12 TMEM208 KIF22 SYNPO ZNF660 SCUBE2 KAT6B ZC3H7A PALLD SLC16A7 IQSEC1 EIF5AL1 TYMS SYT15 TCP11L2 MRPS11 IFFO1 TRPM7 ARHGEF6 SPR EMSY EPG5 TMX2 YRDC CENPM PMP2 DYNC2I2 SLC29A2 PTPRB VAMP8 PCDHGB6 EBNA1BP2 C1orf159 ZFHX3 UQCRQ ZNF439 OIP5 ZNF510 BOC TECPR2 KIF5A ALAS1 NUSAP1 MAMDC2 NAV1 PPIB ATP6V1F PSME2 GFRA2 DNAJC18 RANBP2 HJURP S100A11 BZW2 SNRPD2 RBFOX2 FAM110B IFNGR2 MCRIP2 S100A10 ZNF417 CEP162 ZNF17 SH3RF3 IRAG1 ZNF780B FLNC SMPD2 SNX29 SFMBT2 STXBP2 SAMD4A CHD9 RBMS3 SMAGP BICD2 HIP1 MRPL18 BANF1 FIGN CLN6 PSMC4 CSDE1 USP51 KLC1 RSPO1 TMEM223 EMC8 PDIA4 INKA2 SESN3 COA4 FUCA2 EMC6 TUBB ZNF418 RIMKLB PCNX1 ADAM33 ELMO1 MEGF8 CMTM5 SYNPO2 ARK2C OTUD7A EOGT HMCN1 GSS YIF1B CNRIP1 PDE4DIP NAXE CNOT6L UBE2C APC KLHL13 ALG3 ZNF441 TIMM10 F8 ZNF236 NOC4L IMP4 SYT11 ATP1B2 TNFRSF12A RGPD3 SULT1C4 PPIA PKHD1L1 FAM124A TUBA1C FRRS1L MLNR OSBPL8 COL14A1 FAM174C TMEM147 TMEM177 DMGDH MOB1B CLDN4 PRRC2B SNX8 LSM3 ZSCAN30 SCAND1 LRRC49 ZNF667 ZNF658 MRPL38 TPRKB TPX2 CCNQ RNF5 ATP5MC3 TEK PSMA5 MDM4 FAN1 TMEM108 MIX23 TRPC4 SPINT1 OVCA2 DNAAF9 FKBP5 TNC EID1 ZNF652 MRPL2 MGAT4B EMILIN3 NIP7 SIN3B PDE4B MARVELD3 ADAMTSL1 ZNF221 GSTP1 ABCA1 BAK1 ZNF471 CACNA1C FRZB SEC31B TBC1D5 FRY UCHL3 UNC80 MRPL47 SERPINB1 HSFX2 CACNA1H HMBS ADAM23 B3GALT2 MYOZ3 C3orf18 THSD7B RGMA CBFA2T3 MASP2 DOK4 LGI2 VPS39 POP7 ATIC NUTF2 NAV3 GPRASP1 CMC2 EFR3B ZNF621 NUP37 BHMT2 BICC1 KANK2 ZIK1 DCTPP1 GRIA1 ULK2 POLR3K ZCCHC24 CDCA3 CDC42EP5 SEMA6D NFATC4 NXPE3 HIVEP1 MTSS1 LDB1 CMC1 SCN7A TAOK1 ERCC4 PDZD2 LRRN3 TLCD1 PPIH HES1 SIGIRR ESRRA SYNGAP1 MTMR3 CHD6 NEXN HSD17B10 MTFP1 IL6ST ANAPC11 KCNIP4 ANKRD44 CFAP58 FAM20B SRPK1 GPR20 TAL1 CDK2AP2 MEF2C SALL2 ADD2 MPST ELOVL1 RCAN2 ZNF699 TAGLN2 MTCL3 LGALS3 CDCA5 TTC9C SHISAL1 MYRIP PIGU RPS6KA6 SLC50A1 PTCH2 SMTN SNRPC CSRP1 PNKD SORBS1 FOXN3 ZYG11B HDX SACK1H NEXMIF RGS7BP NT5C FAM171B MRPL27 TSPAN3 VLDLR STX18 ADGRD1 RGL1 RELN STUM SHMT2 GPR155 CRACR2B BIK ZNF25 NOL12 LIFR SZT2 TUB FARSA CA5B THOC6 MRPL22 ATP5MC1 ANKRD39 F2RL1 CAVIN2 POGZ BBS1 TTLL3 KIAA1614 JMJD1C ZNF791 ZNF397 ZNF853 PIK3R1 HSPB6 FNBP1 CAMK1D TMOD2 BAALC CCNB2 CISD3 FLRT2 MLX MYOCD SCAMP3 ANKDD1A MICAL3 ST3GAL3 DENND5A SPIN1 PCDHGA2 SVIL GDF10 NUDT22 PALM2AKAP2 ADAMTSL3 MRPL11 MUSK CENPC FHIP2A RCBTB2 CHCHD2 NPR1 SSH1 ZNF532 NDUFB4 CEP350 THBS3 GBF1 DIP2C KRT8 SLC39A7 SOCS5 SLIRP LYST TKT DNAJC27 FBXO11 TTLL7 ZNF677 ITIH5 RFXANK PFDN6 CAPN3 ATRNL1 MYH11 PRTG BMPR2 EIF4G3 GRIK3 PDGFRA RPUSD3 ATG2B GNB4 GREB1 RAB11FIP2 MIF NCAPH REV1 PPP2R3A MDH2 PTGES2 NIN SLC2A4 SSNA1 PNP ZMYND11 HNRNPF KLF8 BACE1 YLPM1 APRT CYB561D2 CORO6 NOB1 LAD1 B3GALNT2 GNG5 CACNA2D2 EI24 CCDC167 CRY2 GRPR SIRT1 ELOB SV2A ADGRL2 AKAP6 ICA1L SLC25A12 SDC3 CXCL16 HERC2 ZMAT1 MRPS17 DESI1 PPP1R12A CDCA8 EZR ZFP82 HELZ WNT9A SMAD4 ZNF136 ZFP92 ADD1 DMD CC2D2A CDC37
Column: 12967_2025_7463_MOESM3_ESM.xlsx-lo_result_24600-Query

Paper: PMC12764052 (part 2 of 2)
